Gene lists read by software from the paper's tables and supplementary files (Rummagene). Names were converted to human gene symbols, whatever the organism studied; row order is not kept.

Genes (2435): DHX9, BAG4, INAVA, CDC27, TFDP1, DPPA3, MAP1LC3B, WBP11, ACTR2, DGKZ, HYDIN, MROH1, PCDHA12, ATP1B3, MT1G, RTL8B, HTR3C, KIR3DL2, CYP2C8, VTI1B, RPL15, FKBP9, ZBED1, MBD3L2, RHOT1, RNF216, MKRN1, CD1E, DCHS2, USP10, PCDHGB3, KIAA0586, ZNF736, RPS2, TBC1D2B, HMGB1, LHB, MMP23B, KRT25, SMU1, CDK11A, RANGAP1, EOLA1, LDHA, GSTM2, ACTA1, HNRNPC, NCOR2, KRTAP1-4, GLUD2, ULK4, NACA2, ZNF90, FNTA, PHF2, HCN2, RPL36AL, DPY19L2, GSTT2B, ZNF534, ZNF69, ZNF850, ZNF429, KRTAP5-3, ZNF551, TPI1, GSTM1, MSX2, CD276, EIF3C, NXPE4, HSPE1, KRT27, NFX1, ZNF420, PDPR, CFL1, FCRL6, UGT3A1, IFNA16, GRAPL, UPK3B, ANAPC1, OR10G7, HSP90AA1, FAR2, ZNF699, XIAP, CD300A, PPEF2, CYP11B2, UTY, LILRB5, EIF3CL, OR2S2, ATP5F1A, KCTD9, FRAT1, BTBD2, HSPA6, SFR1, SRPK2, KRTAP10-4, PRX, MPV17L, ALPG, TCAF2, THSD1, KRT6C, STAG3, PRB1, OR2M5, XPOT, H2BC3, E2F4, RPL3, RPL13A, TOP3B, CBX3, RAB40B, ZNF195, OR51A4, FGD5, B3GALNT2, TCP11X2, TTC22, NSUN5, FRG2C, FOXD3, KLRC4, KLRC2, RANBP1, XAGE3, SERPINB3, FMN2, NAF1, SLFN12, CASP4, PDCL3, ULBP1, ATF4, PRB2, KRTAP21-1, SIRPG, BANP, ELF2, TUBA1C, NUTM2G, SULT1A4, LYST, PGA3, H2BC15, RPLP0, H3C13, H4C11, SPRR2G, ALG8, VENTX, MAGEC3, ZNF610, POM121C, OCLN, LETM1, DPPA2, KRTAP13-3, ZP3, KIR2DL1, CFHR4, PLIN4, ZNF569, SLC35E2B, CSNK1A1, CHID1, SEPHS1, CCDC74B, STAU2, GGTLC1, GPAA1, ROPN1B, IFNL3, NFE2L3, CD300C, PAGE2B, ZNF253, FUT5, HADHA, GGT1, APOBEC3C, ZNF568, HS3ST3B1, OR2M3, CSMD3, RPL32, UGT2B28, PDAP1, KRTAP4-11, AKAP17A, ANOS1, GRPEL2, TTN, AKTIP, MATR3, PSG1, OTUD7A, RPL34, SUN3, FAHD1, ZNF546, NANOGNB, OR4F5, APOC1, SRP68, TOP6BL, SPIC, RSPH10B, OR2A5, ARL17A, A2M, SSC5D, H2BC26, CLEC18A, DNAJC9, FBXW10B, NBEAL1, AMZ2, TMEM254, ZNF28, SIGLEC11, SRRM1, GTF2H2C, PKP2, AOC2, HBD, MUC16, SERHL2, GABRG2, ZNF695, ESRRA, ADH1A, ACBD4, ZNF625, NOMO1, RGPD6, MALL, ZNF257, SP140, KRTAP5-8, FLG, PCDHA11, ZNF324, SLC16A6, NPEPPS, PCNT, SLFN12L, PILRB, EFCAB5, TOMM40, ZNF35, TYR, EBPL, FCGR3B, CLCNKA, PLEKHA8, HSP90AB1, CEACAM21, ZNF225, ROCK1, ATAD3A, RABL6, ORM1, RPL19, DHFR2, SKP1, BTBD6, DEFB105A, CFHR1, WHAMM, NOP2, OR13C9, MUC20, OR52E2, GRM5, MED15, ZNF791, KBTBD6, MYH4, ATP5F1C, ZNF440, ACTG1, FLNC, APOBEC3A, HSPA2, PCDHGB2, RPS3A, APBA2, PSMA6, SAA1, ITLN1, ZNF532, SPCS2, SERBP1, BOLA2, SSX5, RAET1G, ZNF823, SRP9, PYROXD1, DGKQ, FLNB, NCOR1, PGM5, CDC14B, LCE1B, TTC3, FDPS, EP400, TMEM69, H2AC13, DCAF8L1, PSG4, SEC14L6, EIF3J, CAPNS1, GLUL, RPL26L1, TMEM128, ADAM21, HNRNPL, RPL10A, GH2, SLX1B, ZNF211, PRELID1, MEX3D, KIAA2013, MBTPS2, UBR2, RPL7L1, ZNF677, CFHR2, KDM4E, TRPA1, FFAR3, GINS3, HSFY2, KDM4D, SCN9A, SMR3A, GEMIN7, OR5L2, CCDC146, PGAM1, ZFP37, GCNA, KRTAP5-10, TEX35, HBZ, EIF2S2, GYPB, PODXL, OR1S1, APOBEC3D, AKR1C2, OR5M1, UBE3A, RPS6, CFC1B, ZNF43, DEFB4B, CDON, RPL10L, ERVV-1, SLX1A, KCTD5, APOBEC3B, NAT1, INO80C, OR5K1, KRT33B, PTPN11, ZNF570, ZNF490, PCDHA7, KBTBD7, SP3, SBDS, IFNA13, PCDHA4, OR10H2, SRRM5, H2BC13, TLR1, THEMIS, GABRR2, MAP4K1, UGT2B17, TMEM98, EOLA2, USP8, PRKX, OR2A1, MUC6, TBC1D26, CD1A, RHPN2, CYP2A6, E2F3, RHCE, CXADR, MTX1, KIR2DL4, FLG2, FOXO3, NDUFA11, LCE2A, SH3GL1, GABRR1, AKR1C3, TUBB8, ATRN, CNOT6L, SOX30, LYPLA1, ARF6, PCDHGB6, ZNF20, RPL39L, KLRC3, EMB, ZNF778, ZNF730, BEX2, COX6A1, HBB, EEF1AKMT2, HLA-DRB5, ARSD, CBX1, DCUN1D3, SLC25A51, CRIPTO, DDTL, OR13D1, PAFAH1B1, FTL, KRTAP2-3, CTRB1, NAALAD2, CD209, KRTAP10-1, H3C7, ARHGAP23, SORD, PDSS1, SLC31A1, ZXDB, CFHR3, SMG1, HBG1, GOLGA8A, TGIF2LX, KRTAP1-5, TLK2, CEACAM7, RPS18, QRSL1, CDRT15L2, OR8H2, ADGRE2, ZNF324B, CHFR, KIR2DL3, API5, HAUS6, SIN3A, LCE3E, HSPA5, HSD3B2, ATP5MC1, PCDHA13, FRG2B, BTBD7, C11orf58, TERB2, SNX19, MRPS17, KLHL2, KRT76, ZNF350, OR5H6, USP19, IGBP1, OR4A47, FOLR1, IGSF3, ZNF493, H3C4, RANBP2, ABCB10, TRAF6, ZNF419, VAMP7, OR2H2, UBA2, SORBS1, ARHGEF35, KNTC1, KRT73, ZNF93, OR7D4, RERE, H2BC14, ABCA8, OR4M2, RASA4, GTF2IRD1, CYP3A7, SHLD2, CLK3, CHEK2, HBS1L, NTF4, IDS, ZNF492, PKD1, H2BC11, VPS35, GBP5, RDX, CYP2F1, GRAP, ZNF491, VDAC2, ZNF383, MPZL1, BMP8A, BTF3, H2AC6, RNF13, GPX1, CTSL, PSG2, OTOA, CEL, DEFB104B, RPS27A, PSPC1, THRAP3, NLRP2, MEP1A, ZNF836, PAGE2, RRN3, VWF, TMEM132B, FSCB, RABL2A, TUBB2B, RFPL4A, PCDHA3, ZNF839, FAM186A, CXCL2, UGT1A4, F5, FRG1, PRAMEF2, SPACA5, FAM8A1, SPIN2A, TIGD1, EIF3L, PLAGL2, HSFY1, HSP90B1, GYPE, TUBG1, OR10G9, RECQL, ZNF626, FSIP2, ADAMTS7, RANBP6, ZNF700, ASMTL, OCM, CLDN24, PLG, ATP5MG, KRT35, RAB43, AGBL2, IFT122, SRP14, PPP2R3B, SAXO2, GPR32, ORM2, IFNA2, NLRP7, NBPF6, KRTAP13-2, PLEC, TMTC1, CYP4A22, ZSCAN5A, OR2T3, ZC3H11A, CES1, OPN1MW, KIF4B, POTEB3, REXO4, CRYGD, CASZ1, KGD4, IFNA7, TRPV6, PRP4K, TRIM48, ZNF124, ZNF776, GBP1, HNRNPA1, SNRPC, TUBB3, OSTC, UGT2A3, ZNF592, SDCBP, PSG11, ZNF235, ZC3H13, SIGLEC14, GSTA1, IGSF5, SUGT1, TAS2R30, CARD16, SSX4, FEN1, KRT8, ITCH, SLC25A53, KRT81, RPL4, OR2T35, CTRB2, FOLH1, ACTB, CS, DDX19A, ZNF578, STRC, POTEB2, ZNF530, ZNF701, RPL21, CD1D, MPEG1, HCAR3, KRTAP10-12, DNAJA1, KRT4, MRGPRX4, PCGF6, GOLGA8B, UPF3A, PSG6, SPANXN3, KCNRG, SERF1B, EEF1B2, ZNF397, ZNF558, KRT34, ITGAM, OR2L3, ZNF461, TARDBP, MYH3, DAZL, CD55, AKR1B15, CDHR5, ARSL, OR8J1, CST1, IL9R, CYP4F11, ZBED11, KRTAP4-2, TXNDC9, HLA-F, OR2T29, TCP1, OBP2B, INTS6, ATMIN, SPRR1A, SULT1A3, EVPL, JAG2, AKR1C4, LEFTY1, CCDC121, SPATA31H1, ETV3, PABPC1L2A, CYP3A43, MZT2A, RPTN, ZNF670, ABCE1, ZNF726, XCL2, RPS15, ICE2, TUBA3E, KRTAP9-9, FOSL1, TXNDC2, ABCD1, ZNF529, KRTAP19-1, ZNF280B, GYPA, DEXI, ZNF107, PKM, ZNF417, SPANXN2, C1D, YY1AP1, GK2, UBE2J2, SLC7A5, HIC2, PRB4, EVA1C, ETV3L, SLC25A6, RBBP4, TRIM16, KRTAP13-4, ZNF766, CT47B1, GPC5, RMND1, ZNF600, ZEB2, ZNF33B, USP18, DYNLL1, ZNF780A, DEFB106B, ZNF44, TUBGCP3, RPL10, CNTNAP4, MXRA5, ZNF566, RPS3, DSPP, TASP1, TLE1, OR51A2, DSTN, LRRFIP1, RABL2B, CIBAR1, NXPE1, CEACAM3, CT55, MGAM, ZNF654, BIN2, PILRA, ZNF136, CSGALNACT2, TTC4, CYP2A13, OR2A4, KRT72, CD177, EIF5A, CSH1, PPIP5K1, HSPD1, LILRB2, OBP2A, ZNF655, CATSPER2, MAPRE1, ZFYVE9, HRNR, ALPP, GUSB, WRN, IFNA6, KRTAP10-3, LRRC37A3, EIF1, GXYLT2, DCAF6, ZKSCAN3, COX20, ZNF714, ZNF230, LCN1, PDPK1, KRTAP19-5, CACNA1C, SYT2, KLRC1, MYLK, C1GALT1, MIPEP, RPS4X, KRTAP10-2, MAP2K1, LIMS3, RRP7A, RPS16, SLC71A2, EIF4A1, TUBA1B, KPNA2, RPL29, SPANXB1, TLE2, SDHC, GSTA3, MRPS18C, CNGA1, CASP7, ZNF665, GTF2H2, ALDH5A1, SYT3, KRTAP4-7, ALPI, HBA1, OR1E2, UGT1A10, TPRX1, SCP2, EIF3F, HCAR2, PHF10, LCE2D, NLGN4Y, FUT2, UGT1A3, ARMC10, SSX4B, MAGED4B, CNTNAP3, NUTF2, TMEM212, BCAP31, AREG, MYH8, RPEL1, NACA, CD1B, CENPL, KRTAP5-1, DNAJB1, OR1L4, ZMAT1, ZNF614, DPPA4, TRIM61, CYCS, WDR49, FAM124A, SSX7, SOCS5, PGAM4, OR5F1, SPANXN1, SUB1, WDR70, YBX1, ZNF611, ZFP2, NASP, MTO1, GSTO1, GRM8, OR4Q3, CTAG1B, ZNF616, OR5H15, WHR1, OR4C13, CKMT1B, USP12, MED27, KRT5, ASNS, MAT2A, MORF4L1, SMN1, KRTAP13-1, PPFIBP1, SUCLA2, NBPF4, CHRNA2, NECTIN2, ZNF816, VXN, PROS1, GCC2, CSF2RA, ZNF765, CYP2B6, KRTAP2-1, ZNF256, APOBEC3G, SIGLEC9, OR8B3, KRTAP5-5, IST1, ZNF470, LILRA6, SIRPB1, BPTF, ZNF805, ZNF345, ZNF606, ZNF17, UQCRH, XAGE2, MAD1L1, CYP51A1, CYP3A7-CYP3A51P, DEFB103B, GPAT2, PA2G4, BTF3L4, ZNF728, CXCR2, ZNF571, PIP5K1A, TMEM236, PPAT, ZNF479, IER5L, ZNF283, DTX2, SMN2, P2RX6, RHOXF2, CCDC40, CLDN22, CIRSR, TPT1, NUDT11, ABCA3, HLA-DQB2, BOLA2B, PAAF1, KCNMA1, KRT18, WBP1, ANKDD1A, NANOG, DDT, NCF1, RBIS, PSMD12, UPK3BL1, CLEC18C, VSTM4, KRTAP4-12, OR2T4, NAB1, ARGFX, C4A, HMGN5, SETMAR, ZNF613, OR2F1, ZNF354A, OR52I2, RPS20, GSTA2, RNASE2, CLEC1B, KNL1, LLPH, KRT17, FCGBP, ARHGEF5, NSL1, SUSD2, GCSH, PSMD4, PACRG, ANO10, ZNF181, H4C12, TRIM74, LUZP4, ARHGAP5, GBP7, VPS51, ITGB1, ARPC1A, HLA-E, HSPA8, UGT2B4, GON4L, BEX1, VDAC1, ARL5A, OR4A16, PNRC2, ZNF679, XRCC6, STRADB, GBP2, YPEL5, RBMX2, SPANXN5, OR4N2, NPSR1, ZNF749, FAM9B, TPSAB1, OTOP1, H2BC17, PHKG1, OR2M2, SEC62, CGB2, CD200R1L, PLD5, FLT1, SEMG2, ZNF585A, SLC2A3, OR2T34, UGT2A2, PI4KA, PCDHGA7, SIGLEC6, PCDHA6, ZNF91, IFNA5, HPR, NT5C3A, ZNF480, ALMS1, ACR, GTF3C6, ZNF426, PZP, PCNP, SSX1, OR5M10, CCDC198, TAGLN2, CPAMD8, CYP4A11, ZNF780B, OR10G8, ADGRA3, PRH2, TMEM185A, PRAMEF12, BTBD10, LCE1A, OR2T27, CFTR, PHC1, UBE2Q2, FEM1A, RGS3, KRT33A, EFCAB3, SKP2, TCERG1L, OR8J3, RPS15A, PLA2G10, RPL36A-HNRNPH2, ZNF23, PCDHB13, CAP1, POU5F1B, ST13, OR7A10, AQP7, OR10A2, ZNF121, RASA4B, TPSD1, LTBP3, PCDHGB4, FTH1, ZNF12, BTNL8, CA5A, STEAP1, ZNF14, CCL4L1, GLDC, LYZL2, ASS1, USP9Y, ZNF320, TAF9, ZNF234, RPL9, GXYLT1, ACSM2A, GBA1, SBSN, FBLN1, ELOC, RNF123, ZNF354B, PIMREG, OR5H14, CLIC6, POTEC, GLYATL1, OPCML, MICA, ZNF627, HMGA1, SNX5, CEACAM8, AKR1B10, OR8G5, OR3A3, H4C14, MT1M, ARHGAP11B, NIFK, CYP4F12, RFPL2, KRTAP5-11, ADGRE5, ZNF285, ZNF302, OR2J3, RPL17-C18orf32, MAGEC1, RPL35A, EEF1D, ZNF506, MST1, UNC93A, DLGAP5, ZNF431, KRTAP4-4, SAA2, DHRS4, XG, RALBP1, DEPDC1, RBM4, ZFX, OCM2, MZT2B, AMY2A, POLR2M, PPP2R5C, ZNF260, CD8B, CCDC144A, ENOSF1, ZNF582, TAS2R46, LGALS14, RBM15, CTSV, KRTAP19-7, RHD, ADAM29, HSPG2, LDHAL6B, POM121, FAHD2A, VEZF1, ZNF708, H2AC25, SRSF3, TIPIN, ACSM2B, RCC1L, NDUFS5, MUC5B, TSPAN16, KRTAP4-6, MMADHC, SNX29, DDX11, LAP3, UBE2S, RBMXL3, KRT32, KRTAP1-1, PRAMEF19, PTPRH, PPP4R2, BMS1, SPTLC1, IKBKG, ZSWIM5, ITGAX, TCHH, UBE2L3, DZIP1L, PF4V1, ZNF430, CYP2D6, PSPH, UBQLN4, SIGLEC8, CXCL1, FCGR2B, RNF145, OR5L1, RAET1L, OR7D2, ZNF675, ZNF510, OR2T12, SMS, MIA2, CD33, KIR3DL3, RBMX, PCDHB16, BTN3A1, PSG9, RCC2, HGH1, CDC20, AK6, FBXO36, SP140L, CEP57L1, POTED, TBX1, ZNF37A, GAPDH, NUDT10, FUT6, NSA2, PSMC6, OR2L8, FRG2, SDK1, ANKRD36, ZNF208, RPL26, CSPG4, EVPLL, CCDC127, ARPC3, TOX4, RTL8A, ZNF501, SAP25, DEFB107A, MAGI2, FABP5, TTL, SCX, FCF1, WASHC2C, NME2, OPN1LW, CASP1, SNRPD1, ZNF816-ZNF321P, AMY2B, OR2L5, PDZD7, SHOX, OR2T2, SCYL2, ZNF732, OR2M7, C4B_2, UBE2N, HERC2, METTL2A, AOC3, H2BC9, HK2, OR3A1, SPRY3, SAFB, SULT1A1, RAB6C, ZFP14, OR5M8, HSD3B1, MLLT10, MEST, BRD7, WWC2, IPMK, ZCCHC10, ZFY, PDIA3, H3-3A, KIAA1143, ATAD3B, CASP5, GYG1, EIF4E, OR10H1, CCDC25, CELA3A, PRR23D2, ZRSR2, HAUS1, KRT16, SFTPA1, SPDYE3, IGF2BP3, KRTAP1-3, ENTR1, ANP32A, IRF2BPL, RNF135, PATL1, COMMD4, LILRB4, SLC22A11, LCE3D, FOXP2, RPL35, DYDC2, PEBP1, RPS12, RBM4B, ATP5PD, GOT2, BTG3, RPGRIP1L, VN1R4, TAF1L, CCL3, BAK1, CCL3L1, MPHOSPH8, SERPINB4, H2AC15, RGPD5, HBE1, DRD5, ZNF439, RAB9A, DNAJB14, ZNF3, ACTC1, ZNF880, UBE2C, PSME2, ANKRD30A, MYT1L, OR7A17, CFC1, TUBA4A, CD200R1, DSE, BTN2A1, PRODH, RETSAT, NACC2, PRELID3B, CYP2C9, RP9, GPM6B, CD99, MRPS21, PCBP2, FRMD8, TUBB6, KRTAP5-9, SIGLEC12, ZNF878, IFITM3, PPP2CB, ANKRD33B, KIAA1191, NOMO3, OR4C12, PTEN, KRT71, GZMH, LYZL1, RPL7A, DEFB105B, ZNF471, SPATA31D1, PCDHGB1, IFITM1, ACOT1, TVP23B, ZNF594, ABCC6, TRIM73, RPL18A, OFD1, ZKSCAN7, PABPN1, RPS17, RAB40AL, COIL, FYTTD1, SIGLEC7, OR5T3, HLA-DQB1, ZNF98, MAP3K7CL, CST4, ENSA, IFNW1, GSTT2, ZNF284, ABCB1, RCN1, PPIE, PSG3, TCEAL6, PTTG2, TSFM, H3-5, MIX23, EPB41L4B, ZNF669, SAPCD2, MED12, PRDM9, TAF15, H2AC21, GH1, ZNF443, ZNF587, CGB1, TCAF1, ZNF224, BRCA1, NLGN4X, MRPS31, ZNHIT3, CHCHD4, THEM4, TUBG2, RPS23, HSFX1, ZNF660, ZNF112, CCNB1IP1, LCE2C, YBX3, ZNF410, SIRPA, MMP24, KRT37, ZNF853, SAV1, EIF5AL1, DENND10, SLC25A52, CHCHD2, TAS2R43, CXCR1, ZNF83, ZNF267, CYP3A5, KRT28, RPL22, PPP5C, CENPC, AKR7A3, CDC42, SLC29A4, KRABD5, ZNF737, TAS2R50, SON, LIMS1, OR10H5, MYL12B, CDRT15, ZNF814, CUBN, SIGLEC10, NXPE2, SDHD, PCDHGA11, LGALS9B, ARHGAP11A, FUT3, PRSS1, IFNL2, RUVBL2, OR52K1, EIF4A2, KAT2B, OR10A5, HAS3, USP32, APOBEC3F, ZNF519, NVL, SLC35G5, SPECC1L, OR13C2, IQSEC3, SMR3B, SMPD4, ANXA2, KMT2C, FBXO25, CROCC, RIMKLB, ADGRE3, PSG8, TRIM49C, OR1L6, NOS2, ZNRF2, AP2B1, TEX28, EWSR1, HAX1, PABPC1L2B, SAFB2, PCDHA8, CACYBP, ZNF674, ENPEP, HOATZ, CEP126, C1QTNF9, MRPL35, PSG5, P2RY8, FAHD2B, RFPL4AL1, PBX2, ZNF709, ASAH2, MRGPRX3, TPM3, DISC1, FAM120A, PMS2, GABPA, SLC3A2, NUP153, DUOX1, OR2A25, KRTAP9-4, MYH1, SPIN2B, CCNJ, TBL1Y, PGK1, MPRIP, EXOC5, RBM7, RLIM, ADH5, DND1, LILRA5, CFHR5, CHIA, CELA3B, L3MBTL4, TRIM64B, SLC4A8, ADGRE1, ZNF813, ZNF304, RPS6KB1, ZNF770, ANKRD62, DNM1, VKORC1L1, HTR3E, RSL24D1, RPS13, GLRX, KRTAP3-2, OTUD4, HS6ST1, AP4S1, PCDHGA6, KIF4A, CST2, ESPN, CHORDC1, ZNF25, PCDHB8, MAST2, RALGAPA1, C12orf71, AQP10, YWHAE, TAF1, ZXDA, PGGT1B, ABRAXAS1, YWHAZ, MRPL45, OR13C5, RPL18, BCR, ZNF415, TLR6, CYP21A2, KRTAP5-7, HOXB5, ZNF157, CLEC18B, RNFT1, PABPC3, NOC2L, DCLRE1C, CXCL3, TRIM50, HSPA1A, KCNJ18, PRR16, CRLF3, TRPV5, LAIR1, LEFTY2, SLC35G3, UTP14C, OAT, S100A7, BMPR1A, MAGEB6, METTL5, PPIA, PCDHGA10, CCNJL, ARMCX4, HNRNPK, ZCCHC7, ZNF561, OR8I2, ANKRD11, ZNF841, KRTAP10-8, OR4K15, OR2J2, SPAG11A, NSRP1, LILRB1, HS3ST3A1, PIN4, NBPF3, CRYBB2, KAZN, STRN, ZNF57, SNW1, RBMXL1, DEFB106A, GOLGA6L6, METTL15, SRP72, OR52I1, SLC36A1, PCSK7, KIAA1549, HLA-B, KRT80, RP1L1, CHRNA7, MYH11, LPA, ZNF585B, ASAH2B, UBE2V1, DGCR6, NGRN, AK4, PHETA1, ZFP90, H2BC5, ZNF223, HTR3D, H2AJ, MAGEA9B, RPGR, ALOX15, DMRTC1B, BOP1, RPS26, ZNF486, OR4F17, OR1D5, GTF2I, MCM8, PABPC1, RPS8, GBP3, FAM220A, SP100, USP6, ZBTB45, ASMT, DACH1, ARHGAP21, SVIL, OR2T5, RNASEH1, AIMP2, PRR13, TUBA3D, AGAP1, SPAG11B, ZNF773, RPL8, RFESD, RPP30, TPTE2, ZNF100, CCZ1B, PPP1R14D, KRTAP4-3, TIMCC, PGA5, PVRIG, CKMT1A, TXN, TNPO1, MYL12A, KRT6B, OR7E24, PPP1R14B, ODAD2, OR6B2, PF4, ZNF543, MLLT1, TMLHE, PRPF38A, MT1E, OR2T33, SIGLEC5, SLC2A14, RPL24, HMGB3, OR12D2, AP1B1, CYP3A4, FAM120B, PGM3, CIC, GPHRB, LCE1F, ADH1B, OR4N5, RTN3, TUBB4B, RHOXF2B, KRT12, CA5B, EEF1A1, ZNF676, SLC30A6, NOTCH2, HCN4, AKR7A2, ZNF548, NUP210, ENDOV, SINHCAF, ZNF562, ATP5PF, TMA7, SFTPA2, OR7A5, NOS3, ZNF729, SLX9, ACOT2, HBA2, CLDN6, ERVV-2, OR8H1, RFPL1, PIGF, MAPK8IP1, FCGR3A, BCAR1, OR2L2, RPL6, DPY19L1, KRT6A, BHMT2, POMZP3, RAMAC, CCZ1, LILRB3, RNF14, SAGE1, SUZ12, CR1L, SPATA31F1, TMEM231, UBXN2B, ZNF514, AKAP13, PPP1R2, GTF2IRD2B, ZNF808, RAB40A, HP, OPN1MW2, GBP4, IL3RA, NXF2, FAM47C, IFT88, ELOA2, CCT5, DHRS4L2, RPS5, SPRR1B, ZNF75D, CFH, TRIM49, ZNF322, SOHLH2, FANCD2, ZNF468, ZNF721, LANCL3, BRD9, BEND3, IFT70A, HMGN1, UTP14A, KRT86, PCDHB10, KRTAP10-5, ATP5PB, ZNF155, LYRM4, MAPK6, ITLN2, ZNF264, FAM47A, UGT2B7, MAML2, UBC, KRT85, CR1, GYG2, CYP4Z1, RAB42, RPS19, ARL4A, ISCA2, BTN3A2, CLEC17A, AKR1C1, MUCL3, GPATCH11, IFI16, MUC17, WTAP, ZNF564, ATAD3C, PDXDC1, GLG1, HSD17B7, SGF29, DEFB104A, SLC9B1, SULT1A2, FARP1, HLA-C, TAS2R31, CYP4F2, NLRP5, TUBB, MATCAP1, STEAP1B, ITGAD, SLFN13, BCAS4, KRT74, DRICH1, NSF, ANKRD18A, MRGPRX2, ANKRD30B, RMND5A, LILRA4, ZNF528, CISD1, PARP8, HLA-DRB1, OPRM1, LILRA1, KLHL12, MPPE1, PIK3CA, IFNA1, DRC8, CLCNKB, ZNF221, CAPZA1, HNRNPA3, MAPK1IP1L, PSMD2, LSP1, HNRNPCL3, CYP2A7, SERF1A, CYP2C19, SLC36A3, GZMB, NDUFAF4, KRT31, ZKSCAN4, GSTM5, DGCR6L, DDX50, OR5M3, TRPC6, FAM131C, ZNF99, ZDHHC11, PAICS, C4B, EIF4H, SEPTIN14, NBEA, CEACAM5, RPLP1, NOX4, FOXF2, BTN3A3, OR2V1, SCD, CEACAM1, NAGK, UGT1A5, UGT1A7, H3C11, CYP2C18, BANF1, PTPN2, MT1HL1, MDC1, AJM1, ACER2, PCDHGA12, AIDA, RPL14, ZNF254, TNRC18, CCL4L2, LGALS9C, STOX1, NAIP, CSHL1, ZNF552, ARID3B, FCRL3, FAM185A, ZNF33A, THAP5, ZNF85, GK, STAT5A, KRTAP10-10, ZNF138, TWF1, CC2D2B, TAS2R20, ULBP2, LGALS9, TYW1B, OR52K2, CEACAM6, KRTAP3-3, C22orf42, TCEAL3, SIMC1, CIAPIN1, ZNF844, CLIC4, SLC25A5, ZNF222, SCN2A, PIGY, GJA1, QRICH2, ZNF681, ZNF92, HINT1, ZNF160, RPL7, MFF, PANK3, AZGP1, DTWD1, RPS14, ZFP30, DHX34, HBG2, PCMTD1, KRT75, KRTAP19-3, MKNK1, SELENON, DEFB4A, STAT5B, MRPL10, NRBF2, SRSF6, NUS1, SALL3, ACKR4, KCNMB3, CPEB1, PDCD6, OR5AK2, ATP1A2, TRIM54, SEPTIN10, PARP4, FAM156B, PCDHGB7, PLEKHM1, IFITM2, LCE1E, COX10, NOB1, ZNF117, KRTAP4-8, MUC22, POLRMT, ZNF441, CCT6A, GSTA5, NEK2, CNN2, CSNK1A1L, TYW1, ENPP7, METTL2B, NOMO2, DDX19B, RPS25, GLUD1, AHNAK, BCLAF1, ATP5MGL, NF1, SLC25A15, TCEAL5, YTHDF2, TUBB1, NDUFAF2, HLA-A, ZNF763, RAC1, OR8H3, ERF, ZNF182, KIAA1586, ATP5MC2, IGF2BP2, RTL8C, GEMIN8, PCDHA2, CSH2, PPP1R26, SSB, H2AC11, VTCN1, IL6ST, OR3A2, AFF3, ZNF716, OR10G2, DGKI, ALG10, GGT5, FOXD2, CIDEC, SYNCRIP, NEFH, RBPJ, ZBTB12, NOP56, LGALS7B, TRIM77, HOXA6, FKBP4, NONO, DMRTC1, MSN, IRX6, LCE2B, OR1F1, ARL2BP, HTT, MT1H, KRTAP10-11, RPL13, MAGEA11, ZNF433, NXF3, ZNF680, OR1S2, ARMCX6, FAM91A1, TAF4, RAN, TUBA3C, ZNF746, NAMPT, CYP4F3, DUOX2, OR5T1, SYT14, OR52L1, TUBA1A, SLC25A33, MAGED4, AHCTF1, PRDM7, TEKT4, DHX40, H2AC20, TMEM183A, CALM2, KRT83, ZNF347, FBXW10, INTS4, ZNF84, ZNF282, AP2S1, KRTAP2-4, ZNF286A, PRG4, DHRSX, ATAD2, FCGR2A, ZNF624, FAM133A, FKBP6, TRIOBP, OR6B3, TUBB4A, MYH7, RNF2, ZNF799, RPL27A, DMBT1, MAP2K2, ROPN1, G2E3, CDKN2B, ATP1A4, PCDHA9, CCNYL1, AURKA, DEFB103A, OR4M1, MXRA7, MAD2L1BP, MAP1LC3B2, ZNF273, IL32, DUXA, TRIM43, RSU1, ELL2, PRR23A, HLA-DPB1, MR1, UQCRFS1, SCN3A, NAAA, TNFRSF10C, NDUFB3, MSTO1, KMT5A, PMCH, PGA4, CADM4, SCN1A, PCDHA10, RSPH10B2, LCE1D, HSPA9, PCDHA1, ALDH3B2, ZNF30, FCGR1A, NUP50, AGGF1, ACTR3C, OXCT2, MRPL50, GTF2IRD2, IGLL1, ZNF727, BEND2, H2AC17, LCE1C, ACOT11, KRT19, ZNF573, H2AC16, DPPA5, CSNK2A3, SLC35G6, ART3, PPP1R12B, FSCN1, OR56A4, SRSF10, THOC3, OR2F2, HSFX2, MYH2, OR2A2, CTAGE1, MAGEA4, TGIF2LY, UGT1A8, ACSM5, ZNF860, SLFN11, C15orf40, RPS7, TBX20, RPL17, MPHOSPH10, POU5F1, IFNA8, CCT8L2, TNN, C16orf89, MYH13, ZSCAN5B, BTNL3, LILRA2, KRTAP10-9, RPL5, ZNF280A, LIN28A, MRPL36, H2AC12, OR56A1, TRIM49B, ITGB3BP, CCL4, MYO5B, PCDHGA5, OR2A7, KRTAP5-2, HSPA1B, ZNF484, PDCD6IP, SEC14L4, MTRF1L, HLA-DQA2, NAP1L1, VCY, ABCG1, UGT1A9, CCDC74A, DBF4, ZNF845, E2F6, MIMS2, TAS2R19, PSAT1, FBLIM1, ACTR3B, ZNF451, SMARCE1, ZNF583, PRR23B, DOCK9, FAM153A, SDHA, PAGE5, IGLL5, SYNGR2, LAIR2, RDM1, PCDH11X, AQP12B, OBSCN, HLA-G, OR5K2, ZNF540, UGT2B15, ZNF454, ZNF682, MKI67, ADGRF5, CP, GPAT4, DUSP8, CTBP2, IMPDH1, CORO1A, SSX3, RFPL3, BHMT, DIS3L2, RPS9, SLC6A8, HSPE1-MOB4, FAM47B, MRGPRX1, HPF1, MICB, CEP170, SET, ZNF180, ANKRD49, MUC12, FOLR2, EEF1G, XAGE5, H2AC14, ZNF135, MRC1, ZBTB47, IPO7, XCL1, PRSS3, CHRNA4, RHOQ, NEK4, MYH9, ZNF418, ZNF226, NEB, FAM9A, IFNA14, KATNBL1, KRT38, TOMM20, SPACA5B, ABCA9, C1QTNF9B, ZNF442, ARL17B, SUMO2, GCOM1, SPACA7, RABGEF1, NUDT4, TUBB2A, CHRFAM7A, ACSBG2, LGALS7, PHB1, ECD, LIMK2, PCDHA5, CTAG1A, KIF27, PCDH11Y, TMX2, AHNAK2, OR2V2, JAM2, OR10G4, TVP23C, WASF2, SLC33A1, KIR3DL1, ZNF141, KRTAP10-6, PTTG1, OR5H1, BEAN1, KRTAP4-5, HSPB1, CTCFL, KRABD4, PSMC1, OR8B2, KRT14, DDX18, EIF4B, GOLGA2, SUMO4, RESP18, DNMT1, GSTM4, NXF2B, NMNAT1, OR1E1, OR4N4, LRRC37B, NUTM2F, OR1D2, PRAMEF20, CNOT7, TBC1D28, PLCXD1, ALG10B, TNXB, BMP8B, ZNF829, RPS10, BTN2A2, MYH6, ZNF563, SNX25, CYP11B1, ZNF587B
Column: 439_2016_1656_MOESM2_ESM.xls-Supplementary_table_4-Unnamed_6
Caption: Supplementary tables 1–6. Lists of CDS regions not fully addressed in the 6 exome enrichment kits compared in the study. Gene symbol and ClinVar annotation are also reported (XLS 34183 kb)

Paper: PMC4835520 (part 2 of 2)
